Source: Rummagene, which extracts columns of genes from supplementary tables. Genes are given as human symbols even where the study used another organism, and not in the table's order.

Genes (10): CDH18, EPHA7, IGSF21, KCNJ2, ME3, NKX2-6, NKX6-3, PRKN, SOX6, STC1
Column: NIHMS692627-supplement-1.docx-1-Supplementary_Table_2_COPDGene_NHW_top_SNPS_associated_with_BDRABS_1
Caption: population are presented in Table 1. These outcomes appear to follow a normal distribution (**Supplementary Figure 1**)

Genes (6): KCNJ2, KLHDC10, MTRR, REC114, VAV1, ZC3HC1
Column: NIHMS692627-supplement-1.docx-2-Supplementary_Table_3_COPDGene_NHW_top_SNPS_associated_with_BDRBASE_1
Caption: population are presented in Table 1. These outcomes appear to follow a normal distribution (**Supplementary Figure 1**)

Genes (9): C4orf33, CDH18, EPHA7, KCNJ2, NKX2-6, PDIA5, PRKN, STC1, TMEM161B
Column: NIHMS692627-supplement-1.docx-3-Supplementary_Table_4_COPDGene_NHW_top_SNPS_associated_with_BDRPRED_1
Caption: population are presented in Table 1. These outcomes appear to follow a normal distribution (**Supplementary Figure 1**)

Genes (12): ABTB3, CDH13, ELOVL2, GOLGA8B, HSBP1, KCNG4, MLYCD, OR6F1, PLXNA4, RNASEH2A, SYCP2L, UBR3
Column: NIHMS692627-supplement-1.docx-4-Supplementary_Table_5_COPDGene_AA_top_SNPS_associated_with_BDRABS_1
Caption: population are presented in Table 1. These outcomes appear to follow a normal distribution (**Supplementary Figure 1**)

Genes (11): ABCA1, CDH13, ELOVL2, GRXCR1, INPP5D, LCP2, SALL3, SGCD, SYCP2L, TFAP2B, TRAM1L1
Column: NIHMS692627-supplement-1.docx-5-Supplementary_Table_6_COPDGene_AA_top_SNPs_associated_with_BDRBASE_1
Caption: population are presented in Table 1. These outcomes appear to follow a normal distribution (**Supplementary Figure 1**)

Genes (16): ABCA1, ABRAXAS2, ABTB3, ADGRL2, ATP6V1H, CDH13, ELOVL2, FGL1, GALNT13, GOLGA8B, HSBP1, MTUS1, PCM1, PLXNA4, RNASEH2A, SYCP2L
Column: NIHMS692627-supplement-1.docx-6-Supplementary_Table_7_COPDGene_AA_top_SNPs_associated_with_BDRPRED_1
Caption: population are presented in Table 1. These outcomes appear to follow a normal distribution (**Supplementary Figure 1**)

Genes (6): KCNJ2, KCNK1, MC5R, NWD1, PKD2L1, TENM4
Column: NIHMS692627-supplement-1.docx-7-Supplementary_table_8_Effect_size_and_P_value_for_top_SNPs_by_study
Caption: population are presented in Table 1. These outcomes appear to follow a normal distribution (**Supplementary Figure 1**)

Genes (6): COL22A1, IGF2R, SLC22A23, SLC24A4, SPATA13, SPATS2L
Column: NIHMS692627-supplement-1.docx-8-Supplementary_Table_9_Replication_of_SNPs_from_published_Asthma_BDR_GWAS_1-4_for_BDRBASE_2
Caption: population are presented in Table 1. These outcomes appear to follow a normal distribution (**Supplementary Figure 1**)

Genes (7): CCR5, CDH13, KCNJ2, KCNK1, PHETA1, SGCD, SH2B3
Column: NIHMS692627-supplement-1.docx-9-Supplementary_Table_10_VEGAS_gene-based_analysis_for_BDRABS_meta-analysis_results_1
Caption: population are presented in Table 1. These outcomes appear to follow a normal distribution (**Supplementary Figure 1**)

Genes (7): CCR5, CDH13, KCNJ2, MIMS1, RNMT, SGCD, SH2B3
Column: NIHMS692627-supplement-1.docx-10-Supplementary_Table_11_VEGAS_gene-based_analysis_for_BDRPRED_meta-analysis_results_1
Caption: population are presented in Table 1. These outcomes appear to follow a normal distribution (**Supplementary Figure 1**)

Genes (8): CDH13, KCNJ2, KIDINS220, MOCOS, PHETA1, SGCD, SH2B3, SPINK7
Column: NIHMS692627-supplement-1.docx-11-Supplementary_Table_12_VEGAS_gene-based_analysis_for_BDRBASE_meta-analysis_results_1
Caption: population are presented in Table 1. These outcomes appear to follow a normal distribution (**Supplementary Figure 1**)

Genes (5): KCNJ2, KCNK1, MC5R, NWD1, PKD2L1
Column: NIHMS692627-supplement-1.docx-12-Supplementary_Table_13_Replication_of_top_Meta-analysis_SNPs_in_TESRA_cohort_2; nihms692627.nxml--Gene
Caption: population are presented in Table 1. These outcomes appear to follow a normal distribution (**Supplementary Figure 1**)

Genes (27): ABCA1, ABRAXAS2, ABTB3, ADGRL2, ATP6V1H, CDH13, ELOVL2, FGL1, GALNT13, GOLGA8B, GRXCR1, HSBP1, INPP5D, KCNG4, LCP2, MLYCD, OR6F1, PCM1, PITPNA, PLXNA4, PRR20E, RNASEH2A, SALL3, SYCP2L, TFAP2B, TRAM1L1, UBR3
Column: nihms692627.nxml--Nearest_Gene
Caption: We performed a meta-analysis of the results of all five study populations (**Table 4**)  Meta-analysis of top variants associated with BDR from 5 COPD populationsKCNK1KCNJ2MC5RPKD2L1NWD1

Paper: PMC4848212
